Paper: PMC11561673
Source: Rummagene, which extracts columns of genes from supplementary tables. Genes are given as human symbols even where the study used another organism, and not in the table's order.

Column: ACEL-23-e14294.nxml-TABLE_1-Gene_name
Genes (7): BCL2, SOD1, CDKN2A, MMP13, IL6, CAT, BAX
